Paper: PMC8129521
Gene lists read by software from the paper's tables and supplementary files (Rummagene). Names were converted to human gene symbols, whatever the organism studied; row order is not kept.

Column: fgene-12-666003.nxml--Gene
Caption: IRGCRCII was calculated after normalization to glyceraldehyde phosphate dehydrogenase. Primer sequences are listed in **Table 1**  The sequences of primers used in real-time PCRCCL28FGF18GAPDHIL23ALIFSLIT2VGF
Genes (7): CCL28, FGF18, GAPDH, IL23A, LIF, SLIT2, VGF

Column: Data_Sheet_1.docx-0-Symbol
Caption: conditions of p < 0.01 and | log2 FC| > 1 (Figure 2A and **Supplementary Figure 1A**)  Click here for additional data file
Genes (40): APLN, AZGP1, BMP5, BMP7, CD22, CHGA, CHP2, CR2, CRIPTO, CXCL12, CXCL5, CXCL8, DEFA6, DES, EDN3, ESM1, FABP2, FABP6, GREM2, GUCA2A, IGF2, IL11, IL6R, INHBA, LCN15, LIFR, MASP1, MUC5AC, NR3C2, OLR1, PTN, S100A2, SECTM1, SEMA6D, SPP1, STC2, TG, TNFSF9, TPM2, VIP

Column: Data_Sheet_1.docx-1-Gene_symbol
Caption: conditions of p < 0.01 and | log2 FC| > 1 (Figure 2A and **Supplementary Figure 1A**)  Click here for additional data file
Genes (6): CCL28, FGF18, IL23A, LIF, SLIT2, VGF

Column: Data_Sheet_1.docx-2-TF
Caption: conditions of p < 0.01 and | log2 FC| > 1 (Figure 2A and **Supplementary Figure 1A**)  Click here for additional data file
Genes (65): AR, ARID3A, BATF, BHLHE40, BRCA1, CBFB, CBX2, CBX3, CBX7, CBX8, CEBPB, CENPA, CHD7, E2F1, E2F7, EBF1, EPAS1, EZH2, FLI1, FOSL1, FOXA2, FOXM1, FOXP2, FOXP3, H2AX, HOXB13, IKZF1, IRF4, KAT2B, KLF4, LEF1, LMO2, MAF, MEF2C, MEIS1, MITF, MXI1, MYBL2, MYC, MYH11, NCAPG, NR3C1, NR5A2, PBX1, PDX1, POLR3G, PRKDC, RBP2, RUNX1, RUNX1T1, SALL4, SOX17, SOX4, SOX9, SPIB, TAL1, TCF21, TCF7, TCF7L1, TEAD4, TFAP2A, TP73, TRIM28, VDR, WWTR1
